Paper: PMC9633311
Source: Rummagene, which extracts columns of genes from supplementary tables. Genes are given as human symbols even where the study used another organism, and not in the table's order.

Column: CAS-113-3838-s007.xlsx-Sheet1-Unnamed_1
Caption: (Figures 4A, S2). We identified 543 human proteins and 611 mouse proteins, respectively (Table **[Link]**)  Table S5  Click here for additional data file
Genes (314): AATF ABT1 ACTB ACTC1 ADAR AGK ALDH18A1 ALYREF ANXA1 ANXA2 AP3S2 API5 APOBEC3H ARF4 ARID2 ASH1L ATAD2 ATP5ME ATP7A AURKAIP1 BBX BCL7C BICRA BLM BMI1 BOP1 BRD9 BUB3 BUD13 CALU CAPZB CBX3 CBX4 CBX6 CCDC59 CCDC9 CCN1 CCNL1 CCNT1 CDC5L CDCA2 CDIPT CDK13 CDK9 CEBPZ CENPA CEP78 CHD2 CHD5 CHTOP CLK1 CLK3 CMC1 CPSF1 CPSF2 CPSF3 CTCF CUL7 CWC15 CWC25 DCTN1 DCTN2 DCTN4 DDX1 DDX10 DDX17 DDX18 DDX24 DDX27 DDX28 DDX31 DDX3X DDX41 DDX47 DDX5 DDX54 DDX55 DDX6 DECR2 DHX15 DHX33 DHX9 DKC1 DPM1 DTX3L EED EEF1A1 EEF1G EEF2 EHD4 EHMT1 EHMT2 ELAVL1 ELOB ELOC ELP3 EPHA2 ERH ESCO2 EWSR1 EZH2 FARP1 FBXL6 FCF1 FMR1 FN1 FRG1 FUS FXR1 FYTTD1 G3BP2 GAR1 GGT7 GLYR1 GNL3 GNL3L GPNMB GRN GRWD1 GTPBP4 H1-0 H2AZ1 HADHB HBE1 HCFC2 HJURP HM13 HNRNPC HNRNPF HNRNPK HNRNPM HNRNPU HSPA9 IFRD1 IMP3 IMP4 INO80 ITGAM KDM2B KMT2A KNOP1 KRT34 KRT85 LARP4 LARP7 LIFR LLPH LSG1 LSM4 LTV1 LYAR MBD2 MEPCE MPHOSPH10 MT-CYB MTA1 MYADM MYH9 MYL6 MYO10 MYO9B NBR1 NEDD4 NEFM NGEF NHP2 NKAP NKTR NMI NMT2 NOB1 NOC3L NOC4L NOL12 NOL7 NOM1 NONO NOP14 NOP16 NOP2 NOP53 NOP56 NOP58 NR1I3 NSA2 NSD2 NUDC NUMA1 NUSAP1 NVL NXF1 OTUD4 PABPC1 PARP1 PARP2 PARP9 PBRM1 PCBP1 PCBP2 PHC2 PHC3 PHGDH PINX1 PLCD3 PLEC PLRG1 PML POLDIP3 PPIB PPIG PPIL2 PPP2R1A PRDX1 PRDX2 PRMT1 PRPF19 PRR11 PTGFRN PWP1 RAB15 RACK1 RALY RBBP5 RBBP6 RBBP7 RBFA RBM14 RBM25 RBM39 RBMX RBMX2 RCC2 RCL1 RCN2 RDH11 RER1 REXO4 RGS11 RIOK1 RIOK2 RP9 RPAP1 RPL14 RPS19BP1 RRP12 RRP15 RRP1B RRS1 RSBN1 RSL24D1 RTCA RTCB RTRAF RYR3 SAFB SCN2A SESN2 SF3B1 SF3B3 SF3B4 SFPQ SLTM SNRPD3 SNW1 SON SPAG1 SPICE1 SRPK2 SRRM1 SRRM2 SRSF3 SURF6 SUZ12 TAF1 TAF10 TAF11 TAF1D TAF2 TAF3 TAF4B TAF5 TAF6 TAF7 TAF8 TAF9 TBP TOP1 TPM1 TRAP1 TRAPPC14 TSR1 TTF1 TUFM U2AF1 UQCC5 UTP11 UTP20 UTP23 UTP25 UTP3 VWA3A WDR12 WDR81 WDR82 WDR83 WDR91 WIZ XAB2 XRN2 ZBED6 ZC3H4 ZFP91 ZFX ZXDC
